Paper: PMC10218144
Source: Rummagene, which extracts columns of genes from supplementary tables. Genes are given as human symbols even where the study used another organism, and not in the table's order.

Column: ijms-24-08689.nxml--Target_Protein
Caption: and incubated overnight at 4 °C with the primary antibodies at the given concentration (**Table 2**)  List of used antibodies with concentrationsPYCARDCASP1NLRP3/cryopyrinGSDMDHMGB1AIF1NeuNGFAPOLIG2GAPDHβ-actinIL-1βLCN2
Genes (9): LCN2, GAPDH, GFAP, GSDMD, AIF1, CASP1, OLIG2, HMGB1, PYCARD
